Paper: PMC12491264
Source: Rummagene, which extracts columns of genes from supplementary tables. Genes are given as human symbols even where the study used another organism, and not in the table's order.

Column: DataSheet1.xlsx-Dataset_S1C-Gene_Symbol
Genes (210): ABL1 ACACA ACVRL1 ADAR AKT1 AKT1S1 ANXA1 ANXA7 AR ARAF ARID1A ASNS ATM ATP5F1B AXL BAD BAK1 BAP1 BAX BCL2 BCL2A1 BCL2L1 BCL2L11 BECN1 BID BIRC2 BRAF BRCA2 BRD4 CA9 CASP3 CASP7 CASP8 CASP9 CAV1 CCNB1 CCND1 CCNE1 CCNE2 CD274 CDH1 CDH2 CDH3 CDK1 CDKN1A CDKN1B CDKN2A CHEK1 CHEK2 CHGA CLDN7 COG3 COL6A1 COPS5 CTLA4 CTNNA1 CTNNB1 DIABLO DIRAS3 DPP4 DUSP4 DVL3 E2F1 EEF2 EEF2K EGFR EIF4E EIF4EBP1 EIF4G1 ENY2 EPPK1 ERBB2 ERBB3 ERCC1 ERCC5 ERRFI1 ESR1 ETS1 EZH2 FASN FN1 FOXM1 FOXO3 G6PD GAB2 GAPDH GATA3 GATA6 GSK3B GYG1 GYS1 HIF1A HSPA1A IGF1R IGFBP2 INPP4B IRF1 IRS1 ITGA2 JAK2 JUN KAT2A KDR KEAP1 KIT KRT5 LCK LCN2 LDHA LDHB MACC1 MAP2K1 MAPK1 MAPK14 MAPK8 MAPK9 MET MRE11 MS4A1 MSH2 MSH6 MT-CO1 MTOR MYC MYH11 MYH9 NAPSA NDRG1 NF2 NFE2L2 NKX2-1 NOTCH1 NRAS NRG1 PARK7 PARP1 PCNA PDCD1 PDCD4 PDPK1 PEA15 PECAM1 PGR PIK3CA PIK3R1 PKM PRDX1 PREX1 PRKAA1 PRKCA PRKCB PRKCD PTEN PTPN11 PXN PYGB PYGL PYGM RAB11A RAB25 RAD50 RAD51 RAF1 RB1 RBM15 RELA RET RICTOR RPS6 RPS6KA1 RPS6KB1 RPTOR SCD SDHB SERPINE1 SETD2 SHC1 SLC1A5 SMAD1 SMAD3 SMAD4 SNAI1 SQSTM1 SRC SRSF1 STAT3 STAT5A STK11 STMN1 SYK SYP TFRC TGM2 TIGAR TP53 TP53BP1 TP63 TSC1 TSC2 TUBA1A TYMS WWTR1 XBP1 XRCC1 XRCC5 YAP1 YBX1 YWHAB YWHAE YWHAZ

Column: DataSheet1.xlsx-Dataset_S1L-Gene_Symbol
Genes (148): ABCC3 ARPC1B AXL BAG6 BTLA BTNL2 CCL5 CCR4 CCR5 CD14 CD19 CD1D CD2 CD200 CD22 CD244 CD247 CD27 CD274 CD276 CD28 CD33 CD38 CD3D CD3E CD3G CD4 CD40 CD40LG CD44 CD47 CD5 CD52 CD7 CD70 CD72 CD79A CD79B CD80 CD86 CD8A CD8B CD96 CD99 CRIPTO CTAG1B CTLA4 CXCR4 DNAJB8 EGFR ENTPD1 ERBB2 FADD FASLG FAT1 FCGR1A FCGR2A FCGR3A FOXP3 GPT2 HAVCR1 HAVCR2 HHLA2 ICOS ICOSLG IDO1 IGF1R IL13RA2 IL2RA IL2RB IL2RG IL3RA IL6R IL7R ITGAE ITGAL ITGAM ITGB2 JAML KIR2DL1 KIR2DL2 KIR2DL3 KIR2DL4 KIR2DL5A KIR2DL5B KIR2DS1 KIR2DS2 KIR2DS3 KIR2DS4 KIR2DS5 KIR3DL1 KIR3DL2 KIR3DL3 KIR3DS1 KIT KLRC1 KLRD1 KLRK1 KRAS LAG3 LAIR1 LGALS2 MAGEA3 MEIS1 MS4A1 MSLN NCAM1 NCR3LG1 NR2F6 NT5E OR7C1 PAX5 PDCD1 PDCD1LG2 PDGFRA PDGFRB PTPN11 PTPN2 PTPRC SAGE1 SDC1 SELL SELPLG SIGLEC15 SIGLEC7 SIGLEC9 SIRPA SLAMF6 SLAMF7 SPA17 SPARC SPESP1 TFRC TGFB1 TIGIT TNFRSF10B TNFRSF14 TNFRSF17 TNFRSF18 TNFRSF4 TNFRSF8 TNFRSF9 TNFSF4 TNFSF9 TP53 VSIR VTCN1 ZNF703

Column: DataSheet1.xlsx-Dataset_S1R-Gene_symbol
Genes (81): ABCC11 ADAMTS12 ADAMTS8 AIM2 AJAP1 ANLN APBB1 ATP5F1A ATP6V0D1 CASP7 CCDC178 CCNB2 CD74 CDH5 CEBPE COL1A1 COL4A1 COL4A2 COL8A1 CPEB4 CXCL10 CXCR6 CYBB DLL4 FAM171B FCGBP FHIT FOXC2 GATA3 GBP5 GPR4 ITGB3 KCNN3 LAMA1 LAMC1 LHX2 MATN3 MIIP MPRIP MRC2 MSRB3 MTUS2 NAT2 NF2 NFIX NNMT NPHP1 NPR2 NT5E PARP3 PDHX PDLIM7 PHGDH PIGR PINK1 POSTN PRKN PRRX2 PTPRD PXDN RGS3 RHOB RPL5 SAA2 SCUBE2 SIRPG SLAMF7 SLC16A1 SLC27A1 SMARCA1 SQSTM1 TANK TICRR TLR4 TMEM98 TNFRSF4 TSPAN2 UBA7 VCAN ZBTB20 ZFAND6

Column: DataSheet1.xlsx-Dataset_S1S-gene_claim_name
Genes (17): CASP7 CD74 COL1A1 COL4A1 COL4A2 CXCL10 DLL4 ITGB3 LAMA1 LAMC1 NPR2 NT5E PARP3 RPL5 SLAMF7 TLR4 TNFRSF4

Column: DataSheet1.xlsx-Dataset_S1S-gene_name
Genes (27): APBB1 ATP5F1A CASP7 CD74 COL1A1 COL4A1 COL4A2 COL8A1 CXCL10 CYBB DLL4 FHIT GATA3 ITGB3 LAMA1 LAMC1 NAT2 NPR2 NT5E PARP3 PTPRD RHOB RPL5 SLAMF7 TLR4 TNFRSF4 VCAN

Column: DataSheet1.xlsx-Dataset_S1V-Gene_Symbol
Genes (82): ACSL4 AKT1 APC ARID1A ARID1B ASXL1 BAP1 BCL2 BRAF BRCA1 BRCA2 BTLA CCR4 CD22 CD274 CD33 CD38 CD4 CD52 CDK4 CDK6 CDKN1A CDKN2A CTAG1B CTLA4 CTNNB1 DLAT DLD EGFR ERBB2 EZH2 FADS2 FDX1 FOXP3 GLS GPX4 HAVCR2 HIF1A IGF1R IL2RA KDM6A KEAP1 KIT KRAS LAG3 LIAS LIPT1 MAGEA3 MS4A1 MSLN MTF1 MTOR MYC NCOA4 NF2 NFE2L2 NOTCH1 NQO1 NRAS PDCD1 PDGFRA PDHA1 PDHB PIK3CA PTCH1 PTCH2 PTEN PTGS2 RB1 SDC1 SLAMF7 SLC3A2 SLC7A11 SMAD4 SMO SPA17 STK11 SUFU TNFRSF17 TNFRSF8 TNFRSF9 TP53

Column: DataSheet1.xlsx-Dataset_S1W-Signature
Genes (84): ACLY ADAMTS12 APLNR APOL1 AXL BAG6 BCL2L1 BGN BRD4 BUB1 C3 CCDC178 CCNB1 CCR6 CCR7 CD226 CD4 CD47 CDK1 CENPF CHEK1 CNR2 CRYAB CSE1L CUL4B CXCR6 DCC DDR2 DMD DOCK2 E2F1 EIF2AK3 ERBB4 ERGIC2 FOXO1 FZD5 GLUD1 GSDMC HMCN1 HSP90AA1 HSPD1 IGF1R IKZF1 IL24 IL2RB IRF9 ITGA2 ITGA8 KIF2C KIF5B KLK1 LAMP3 LPAR3 MIA MTUS2 NCF1 NNT P4HA1 PAX5 PDGFB PDGFRB PGR PIK3CG POU2F3 PPAN PPM1B PRKCB PRKN PSMD14 PYHIN1 RAD21 SELP SHC1 SIRPG SLC29A1 SNAI2 SYT1 TAOK3 TOP2A TRPM4 USP19 VDAC1 WDR41 YWHAZ
